Gene lists read by software from the paper's tables and supplementary files (Rummagene). Names were converted to human gene symbols, whatever the organism studied; row order is not kept.

Genes (12): TSHZ1, GAA, GGCT, UGT8, CGA, CAT, AGT, MPG, TAT, AGA, TGM2, TBX1
Column: 41467_2022_30228_MOESM5_ESM.xlsx-zebrafish_gRNA-targets-PAM
Caption: To further evaluate SpG activity in vivo, we selected **1**  Supplementary dataset 1

Paper: PMC9098488
